Paper: PMC5386449
Source: Rummagene, which extracts columns of genes from supplementary tables. Genes are given as human symbols even where the study used another organism, and not in the table's order.

Column: cddis2016352x2.doc-3-Gene
Caption: Click here for additional data file
Genes (25): ABL1, ANAPC2, CCND1, CCNE1, CDC25A, CDC34, CDC6, CDK4, CDK6, CDKN1B, CDKN3, CUL1, CUL2, E2F1, GAPDH, MAPK1, MAPK10, MAPK13, MAPK15, MAPK3, MAPK8, MAPK9, MCM7, SKP2, WEE1
